Paper: PMC5071887 (part 10 of 12)
Gene lists read by software from the paper's tables and supplementary files (Rummagene). Names were converted to human gene symbols, whatever the organism studied; row order is not kept.

Column: srep35270-s5.xls-oesophagus_0_3_hESC-Gene
Caption: Supplementary Table 1-4
Genes (1710): DNAH9 DNAH5 MACF1 ZNF165 XIRP2 DOCK3 ZNF514 LAD1 ATP6V0B SCYL3 RBM42 CUX2 CRB1 DCLK3 OR5D13 EVI5 ATXN7L2 ZNF710 EIF3G SRSF4 AQP10 FBXL20 DEDD OLFML3 NDUFA11 SCMH1 FHIP1B NAA40 TSHR STAT3 PEPD EXTL1 UBE2E1 PIP5K1C TPO NFE2L2 CREB3L4 SYNDIG1L KLF17 EPAS1 HEYL PCDHAC2 COL16A1 RHBDL2 ZNF568 RBBP8 DBX1 STX12 ZNF676 PEX10 RCE1 SLC22A8 PKN2 SLX4 EEF1G DMRTB1 SHC3 RRP36 GRK2 GRHL3 OLFM3 SLC7A10 ZNF644 TRRAP ZNF804B ROM1 OR2K2 LMO7 NTAN1 MFN2 TRHDE PCDHA12 SNCAIP EEF2K HYI MYO5A EEF2 ALS2CL LDLR KALRN NDUFB4 ZNF362 CALCA S100A16 SPTBN4 SH2B1 ZBTB40 SPTA1 UGT1A6 CCL5 TRPV2 ZNF431 RINL COLEC11 TYRP1 USP51 GSTO1 HEG1 SNX29 PFKFB4 HSPA4L SLC49A4 RHPN2 ZNF433 GIT1 BAAT SYT1 CFAP251 EPHX4 LCE1F HTR1F ABCA13 NBPF14 NFKBIE TTC12 RELN MYO7A EIF3L SETD1B DYSF PARP1 TMEM125 OR4C15 TSPAN19 RASAL1 TMCO2 L3MBTL2 B3GAT3 LRRC40 ZNF253 FIGLA SLC46A2 NADK LDLRAD2 CPT2 KDM4A YJEFN3 RBBP4 YTHDF2 COL6A1 NEK10 ITGB5 OPLAH RAD51D RIMS2 OR10T2 SAFB2 OR5AC2 SLC16A1 DLL3 SPR COL7A1 IDH3A RIC8B FBLN1 PACC1 ENTPD2 UBR4 CSPG5 SIDT2 GMPPB TMEM92 RPUSD3 LANCL3 TMEM116 PTGDS EFHB NBPF3 PLCB3 AGRN ZNF48 UBXN11 EIF4ENIF1 FGF3 RBFOX1 CELF5 LRRC4C TIMM44 SEPTIN3 EIPR1 C12orf56 L3MBTL4 HECW1 TAP2 STK40 MAST3 MRGPRG KCTD10 NFX1 SORT1 OR10A2 ADAM21 LPA NELL1 USP31 LGALS4 CDH22 MMP8 PTPRC FAF1 ITPKC OR5AP2 CYP2R1 TRAFD1 WDR75 RYR2 ADAMTS17 CORT DLGAP3 FOXRED2 LRRC7 CIMAP2 GNL2 OR51F2 PPP1CA PCDH11X ZNF700 ATP2B2 GIN1 BFAR CADPS PPP1R1A MARCHF9 CHRNA3 MBD3L1 MELK RHEX ANKRD27 STAMBP SCNN1G SLC6A20 CDH7 CAMSAP2 SMPDL3B INSL6 PADI2 SELENOV NEDD9 CARMIL2 SMAP2 MAGEC1 LRP1 MYO16 ZNF232 SLC41A1 RAB3D CD1B HOXB7 GMIP VPS13A CA14 PRICKLE3 CEBPG ECSIT GGPS1 TMCC1 RAD54L2 NHSL3 ARL6IP4 ABCA12 TMPRSS4 TLE4 ALDH4A1 ANKRD13D BCAR1 ARFGAP1 CPOX BDP1 EZH1 VTN APOA5 SCN11A BOC SLAMF6 ZNF492 RGS19 KIF27 COQ8A DNASE1 OR51B5 TNNT2 SCP2 MUSK PSMB9 SCAMP2 PARD3B SPIC ZNF443 CLSTN1 CBFA2T3 TSPAN14 ACAD11 OR5D14 MAN2B1 GRM5 ACOT11 ODC1 CD247 SLFN12L SH2D5 IGF2BP1 MRPL3 SSU72 PTPN23 MUC5AC TBC1D2 LSM12 MUC5B CHKA TRA2A NDOR1 ATP6V1B2 NDUFS5 SLC6A5 CARD11 ZNF276 ANKK1 XKR8 MINAR1 SECISBP2L MYH13 FAM117B FREM1 PXT1 ZNF43 SLAMF8 GABRB1 SGK1 GPRASP1 GSTM3 SNIP1 TBC1D23 KBTBD12 TNIP2 GHSR DCAF12 PTCH1 APCDD1L DNAJB7 LCE1D TMEM200B ITIH1 IFT25 KIF17 NOTCH4 HSD11B2 PFKP DNAJB5 SLC2A7 MYH4 GALNT5 NKIRAS2 TNR OR8K1 AZI2 GRM7 GCOM1 CATSPERG TAF8 ARFGAP3 FOLH1 DHX58 PLA2G2F IL32 CFH EP400 OR9Q2 TNNI1 FOLR1 NIT2 FCHO1 LRFN2 SPEF2 ANKRD34A C1orf50 MTMR2 AGAP2 AGBL1 FFAR3 IGSF21 CCL3 GPATCH8 IL1A CCNB3 FANCG DCPH1 ZNF136 SLC2A5 AKR1A1 CASQ2 ZBTB5 ZNF93 RPS6KA6 RHAG IP6K2 KRT25 MSTO1 ORC1 RPL5 RNF39 ABI3BP FLRT2 CAMP SPNS1 ANXA4 IPO13 SYCP1 POLQ CSMD3 PPP2R5D PRR5-ARHGAP8 GABRG2 CNTN6 BCAR3 KHDRBS1 UBE2I AKR7A2 TMEM177 TPP1 SV2A ZNF354C HTR1D ODAD4 CENPL LRRIQ1 ZNF208 SESTD1 GJB5 PIGM OSGIN1 FOXB2 OSBPL7 C3AR1 ZNF439 PRSS38 PSMD8 OR52E4 MANEAL CNTN1 ST3GAL3 CEP85 C1orf210 ZNF626 PRKCB PRXL2B TDRD12 CUL4A STAC IL17RE PSMD11 HTR2B PRX CLSPN CHRNB2 PEX11B CHTOP UBL4B PRKAR2A TPM3 ZNF263 DAP3 ZFYVE9 TSTD2 ADRA2C MLX PHF21B OR8K3 KCNG4 LNP1 HPCAL4 SCN1A KRTAP5-5 ALOX15 GPATCH2 PSIP1 MEGF6 DENND4C PHETA1 SLC35D1 FAT3 IDUA AMIGO1 BACE1 MASP2 UBE2Q1 GGA1 CD96 NPR2 CNTLN PCDHA4 BLTP1 DST CYP1A2 PDE8A CD248 AHDC1 ALG9 PAX1 REXO1 OR5K2 FBXW10B OPTC PTPRF HPCA ZNF420 CUL7 MYOG FADS1 TNFRSF14 RORC EIF2B3 NFIC STIL SNAP47 HCAR2 GPATCH1 CSMD2 WASF2 TNFRSF11A NECAB2 EMILIN1 SHD TGFA ASTE1 DAPK2 UACA HP1BP3 COX7A1 RSPH3 RPRD2 KCNJ12 WDR77 LEFTY2 TMEM220 RMND1 HTATIP2 APOL2 RARA ANK1 OR6N2 TNNT3 ZNF174 CD3E RDH8 NUDT7 PIWIL1 FGR MFAP5 MNMIP1 OR5M9 SCN10A GDAP2 TM2D1 IARS1 DSCAML1 ZNF506 ATP8B3 LAMA1 PGD PDE6A FCRL6 RAB3B AHNAK2 PLOD1 TRAF5 RNF2 TMPRSS13 ERBB4 SAFB RGS2 LCE3B CRISP2 FAAH PSMA1 CRYZ KIAA0319L SLC6A9 SPAG17 RAB6B PRPF38B DNAJC7 FUCA1 TRPC6 PROM2 PYCR2 COL11A1 INTS3 LTO1 HNRNPL ZCWPW2 PLA2G7 TRAP1 ITGB2 RYR1 MMACHC ATAD3C DNALI1 ABL2 ZBTB11 KLHL27 SCN9A BRCA1 CBLB CYP2A6 PTPRZ1 MACROD1 TRIT1 ATAD5 NGF SMARCA4 CYP4X1 OR9G4 OR4D6 CATSPER1 ADGRV1 ELF5 IFNA8 SLC2A1 SYNE1 SMYD5 CDKN2B NPRL2 GMEB1 SLC22A14 EDARADD DLC1 BSN ANKS6 GLIS1 EYS IFNA10 ATP10D SGTA AMOTL2 IL17RC GSTM4 FNDC1 COL4A3 LARS2 PGLYRP3 PDHA2 ATP6V0C JOSD1 TSPAN16 MMP16 TPH1 NANS NLRP1 GLCE ZNF367 PIP5K1A LRRN4CL STPG3 AQP8 SYTL1 ALDH9A1 PBRM1 CAPN12 GADL1 OR5AR1 ATP1A1 MON1B ZNF875 TLE3 PPIE AADACL4 GLYR1 DUSP8 ADGRB3 LPAR1 TRIM46 DSTYK HDAC10 CTTNBP2NL CHKB PNMA5 GRHPR LONP1 RAPSN GATA2 DOK5 MIXL1 SMG1 SLC5A7 SERINC2 PCDHA3 TMEM54 LCE1A MKNK1 SPP2 GALNT4 USH2A AGER RABEP1 MOV10 IPPK GPR39 B4GALT2 UGT1A8 ZNF90 STMN1 PLPPR2 NUP210 LAT FOXD3 PDE7A DENND2B TMEM192 PTPN22 TINAG DNAI1 NT5C1B MOGAT1 LRRN1 MRPS9 A2M RPS6KA1 RCCD1 MYH9 PTPRM RGS4 LRTM2 TIPE2 KHSRP EPHB2 ARHGAP45 RGS9BP CCIN DNAH7 S100A13 ZNF562 SCGB2A1 ARHGAP8 CST2 SLC26A6 ALDH1L1 MARCHF2 CORO7 PDXP HSDL2 POLDIP3 PALM2AKAP2 LELP1 RGPD4 ENO1 HMCN1 ZNF799 CNTN2 KCNH1 SLC8A1 CDYL2 TBC1D10C KLHL4 MYH11 ZNF658 GKN2 BNC2 TMEM132B PMVK POU3F3 LRRC46 ONECUT3 SATB1 FBXO39 FBLIM1 OR56B4 PROS1 LAPTM5 CDA GDAP1L1 RHOT1 CAPN11 MUC2 PGC CCR2 RBP3 CNGA2 ZNF536 MLIP DNAJA1 SFRP4 IL36R INAVA CCDC144A PCDHA10 MIIP KIAA1958 G6PC3 MEX3D CDCA8 CHRDL1 DNAAF1 ITGB3 KDM5B ZNF846 VPS25 CACNA1D LYST UNC13C ENAH TMEM205 GRIN1 ZNF708 PRPH2 TIE1 STAB1 RGP1 SNAPC2 APOBEC3F ZCCHC7 BTBD7 TOLLIP PTPRD PDCD6IP SLCO5A1 CCL21 ECE1 HCRTR1 CLK2 C1orf122 VMA12 APOC3 DPEP2 TIMP4 POLR2I ATMIN C3orf22 LYSMD4 FAM3D MMP12 LCE1C HSBP1 RASGRP4 FGFR2 RCC2 ATP11A FLG2 ELF3 BFSP2 DES NSMCE1 ZNF382 COL4A4 HRNR OR5AS1 FXYD7 MYRIP KIF14 DDI2 ARHGAP28 SH3RF3 ODR4 H2BC21 TRPA1 PSMC4 PCDHB5 ILDR2 NCKAP5 MON1A GBA2 SBF1 GNL3 SH2B3 CRTC3 CCDC28B NR0B2 NCSTN ICAM3 SH3TC2 MAP7D1 HMGA2 FCGR3A BRAF IP6K1 SFPQ MORC1 ALG2 ARTN MRGPRX1 ARHGAP1 MYL4 RNH1 MCM2 INTS5 EFNA2 APCS C9orf72 PLEKHM2 IGSF10 UNC5C SNRNP200 SLC6A13 ZNF99 LIN37 AARSD1 SYPL2 ZSCAN12 C1QC CNKSR1 PDE4A ZRANB2 TMEM82 MRPL20 YARS1 RASEF VAV3 SHE RIN3 DNAJC16 ENTREP3 AKAP12 PLCD1 GALT CD44 KLHL18 EID2 RPL32 TNRC6B MRPL23 KRTAP5-1 IFNB1 ARL8A KCNU1 OR51A2 NISCH ADPRH PBX4 DPYS TAS2R30 H2AC25 HDAC1 POP4 FZD6 ZNF345 DISP3 CREB3 ATP8B2 TRIM14 TMEM59L ERGIC3 HSP90AA1 RNF207 OTOGL NCAN CCDC107 NR1I2 C2CD3 RING1 APOBEC3G MERTK HSPG2 KBTBD3 SNAPC3 TBC1D8 USP22 KPLCE WDR74 DNAH11 ISLR2 AKR7L TRIP10 TAFA1 RP1 THNSL2 PANK4 POU3F1 CCDC62 U2AF1L4 CARNS1 RPA2 SCN3A CELSR2 ANKS1B MAGEA10 EARS2 PGM1 STXBP2 PTPN3 REEP6 GRSF1 CELSR3 TFAP2D ERMAP ISYNA1 ARGFX LIPH CNTNAP4 BTBD8 OR6K6 THUMPD3 SPN PLA2G2C PEX14 FRMD3 ZBTB20 C22orf42 TEKT3 TEF C6 KCNH5 RCOR3 LRRC2 ILF3 PCSK9 HAL RNF220 PIF1 TMED1 MAU2 PYGO2 CHCHD6 PUM1 SLC44A3 OR10K1 DLG2 COL15A1 ZFP37 ERBB3 TMEM163 ZNF823 MMP28 TAOK2 PLPPR4 POLR3GL DUOXA2 PKD1L2 CHML PCDH9 GNAI3 TGM3 MRPL54 TMEM11 ZSCAN10 GTF3C2 KCNV2 GPR50 TUT1 TRIM63 ATXN7L3 SCUBE3 CNN3 SPATA31G1 S100A6 CDC27 KHDC1L CRTC1 TULP4 CACNA1B DDX20 PLEKHO1 HSD3B2 PAXX STX6 GBA1 CORO1B EXTL3 COL1A1 POLR1C COL24A1 TNFRSF1B DAG1 ADAMTSL3 BSDC1 PCNT ZNF599 STAT5A AMPD1 SHARPIN CLCNKB DSEL FKBP15 CCND1 MYT1L ZNF484 TAS1R1 KCNQ4 TMCO4 CEP89 KRT17 CSF1 UTRN CPLX3 CMYA5 CHRDL2 MVD FAT4 P2RY2 COL4A5 APBA1 IQSEC3 NRG3 GABPB1 TEX261 MUC16 UCK2 PUM3 UROC1 H3-4 SEC14L5 AKNAD1 DEF6 CA6 LAMC2 GALE FZD2 ITPR3 PRR23E GLP2R CMC1 GRAMD4 LGALS9 DGKZ PCDH20 CAPRIN1 RBM5 S100PBP C1QA PDE8B BOLA1 FAR1 CKAP2L NT5C1A MYLK MTHFR PLK4 IL6R TEK SPEN AP3B2 WDR31 RIMS1 FBLN2 AP4B1 ZNF442 F5 KIAA0753 ALDH2 THBS3 SLC25A33 ZNF625 RTKN C8orf34 GALNT17 UBA2 SLC4A7 FBRS SLC6A15 PDZRN4 SLC35A3 ATP11C SMAD4 GUCY1A2 SH3YL1 CYP4Z1 CNTNAP1 CD274 SYNC BBX WNT2B ATCAY HAX1 ZNF341 PTPN7 PRPF4 APOL4 GLMN KRT33A GLG1 ZNF436 ZNF527 IBA57 ZNHIT3 XAB2 HCK TSHZ3 TTLL10 OR5M3 LYSMD1 PXDN ARNT2 ATM MYH2 PBX2 RFWD3 TBC1D22A NPAS4 GOLGA6C AK2 EXT2 CRB3 UBAP2 OR56A1 ECM2 RAB5C FBXO9 MSANTD3 RFX5 CPT1B MPPED1 ANKRD20A1 AGAP1 TMEM201 MESP2 SNRPA1 HDX QNG1 TKFC LRRC8C PTPRQ KRTAP4-2 GOLT1A RNF115 TMPRSS5 KIF24 ACP5 ADNP ZIC4 PLEKHH3 PSMD4 TOMM70 ARID3B GPR61 CLCN6 CREBBP TMPPE MYF5 GRIK3 YAP1 TMEM132C LGALS12 TMEM231 TBX10 RIMBP2 OR51A4 SLC39A1 DNAAF8 RPRM AAGAB CR1L DHDDS OSCP1 SRARP EPDR1 COL5A3 ABCA3 DNAH3 COASY OR13C4 CCDC191 PPT1 LCE1B HIPK4 UBQLNL HNRNPM ZNF385C CDH10 KLHL2 ENTPD8 TMEM161A C12orf43 GRAMD1C DENND4A OR8J3 CTNNB1 CDK5RAP1 TTC39A KSR2 EEA1 GGN ZNF91 C1orf162 PRG4 UPF1 C7 OR51B6 CRISP3 ZNF20 PRIM2 TOP3A KRTDAP RECK COL6A6 LRG1 CROCC ZNF554 ETV7 SLAIN1 CHI3L1 SLC6A17 NFYC VPS33B SPAG16 TGFBR2 ANGPTL4 NRXN2 TTLL1 ARL6IP1 DGKK PCYT1A PAQR8 ZNF730 ADAMTS19 PRR22 FMN2 ELOVL1 SYT6 MC3R ZNF705A H2AC12 ZNHIT1 PGK2 MYH15 TNNI3K S100A5 OR5T3 USP54 ELL3 TRIM33 PLCH2 ZNF169 SMPD3 FOXD2 RTL6 DMD POLR3C NCAPH2 ZCCHC17 RALGPS2 TREX1 TXLNA ZNF791 MUC17 DYRK3 OGDHL MPND ZMYM1 TMEM39B NPAS2 VWC2 KCNC2 KRT20 ARRDC1 RIPOR1 USP44 FSD1 KANK4 SLC6A6 BICDL2 ZKSCAN3 OR10X1 PAXIP1 CBFA2T2 TMEFF1 GPN2 ZNF248 PDE10A ASH1L LIG3 R3HDM1 NCKAP1L S1PR2 TMC3 LHFPL4 SLC47A2 BNC1 UBAP2L PODN PDE3A KHDC1 SHISAL2A GPR26 EIF4G3 ST6GAL2 SNX30 OSBPL10 NUMB MLXIP HSD17B1 NPDC1 NPHP4 PYGO1 MAG ZNF768 ALPK3 ADGRL4 RIMKLA P2RY6 CERK MOB2 UGT1A10 RFC2 HLA-DOB PLBD2 NAV3 PLA2G2A CNTNAP3 CELA2A PTCH2 USP28 FSHR VIPR1 ACSS3 PRKAA2 NUBP2 TRPM3 RAG1 ASPM CSDE1 BAG2 ARID2 GSG1L SCN2A LCE1E GPA33 PLXNA1 GAS2L2 KANK2 OR8U1 HAO2 CACHD1 KCNN1 THBS4 MBD3 SYNE2 OTUD7B TRAIP ZNF461 PCP2 GUK1 SPMIP6 FAM151A CATSPER4 HRAS PKP1 ARID1A COPS3 PRAM1 MNDA DCUN1D3 MYCT1 HCN4 FHL3 TJP2 BPI KLHL10 DHPS PGLYRP4 ATP13A2 NBL1 ZNF569 HCLS1 IGF2R SUSD3 OR52B6 IFNA7 MYH8 RIMKLB ZNF763 GCN1 PCDHB3 SLC35D2 PROK1 DOC2A RIBC2 ZNF75A CEMIP2 SLC4A1 NDUFB10 LCT PRR5L SCN5A DNAH8 PHETA2 PDZRN3 MAPK8IP2 RAP1GAP PCDHA13 FZD7 DNTTIP2 SNX14 GDF11 HOMER3 NOB1 MATN1 PIK3R3 FRMPD1 DLGAP4 OR52N4 TTLL7 CACNA1I TPP2 SLC1A1 SNRK VWA1 RPAP2 PCDH10 OVGP1 THRAP3 UGT1A9 PIGV KCNK17 RBM4B ARIH1 PLXNC1 JMJD4 LRRC47 LPAR4 EBF1 APBA3 ZNF683 TSPAN4 ARHGEF18 MAP4K4 SLC25A34 RNF208 VAX2 EPHA3 DCUN1D5 FLG THEM4 RSPH9 BMP8A TXNRD3 MTO1 ALG6 ERRFI1 MTMR11 LCE3D FLAD1 DYNLT4 PLCG2 FDPS SSUH2 NUP210L TGFBRAP1 STXBP5L GSTK1 ZNF76 OTOL1 CDH1 AMPD2 SKIC2 ZNF493 PPP1R9A CSF3R HAP1 CPLANE2 OR2S2 EIF3D MRGPRF CEP57 TRIM42 LRRC27 HROB RND3 URB2 ZBTB25 LRRC14 ZNF697 CPSF7 SCO2 TMEM200C SETBP1 SULT1C4 ARIH2 EEIG2 UNC45B NEB VPS13B NCKAP1 AKR7A3 LRRC30 UFC1 ADD2 CFHR4 ACSM4 MACO1 OR2B2 DNAH14 C4BPA C1orf216 GJA8 PAX5 OR7G1 ERCC5 ALDH1A1 COL8A2 ESRRG MRPL55 KCNT2 TIAM2 B4GALT3 TIA1 DOCK10 ZFP64 POMGNT1 COL2A1 CCDC124 OR10AG1 EML1 PCDHB4 PZP CCNT2 APOB NTRK3 ATG4C OMP BRICD5 MRPL16 TCIRG1 CDK11A FKBP9 FRZB LRP12 HPN SSH2 FADS2 BAD MAD1L1 PCDHA9 SEMA3E ATP9B PRC1 ALKBH3 IQCH ZNF560 IMPG2 ZNF236 EXOSC10 MRPS14 RNF10 IGF2 S1PR1 CORO6 TAFA2 NOL9 EIF3K FUT7 FARSB GPBP1L1 ZNF425 TMEM98 ZNF699 NDUFS2 KRT74 ZNF687 ZNF257 GPI ALAD ANGPTL7 CACNB1 APOA1 ANKDD1A OPRL1 SRF BMPR2 KIAA0930 SCO1 ZNF69 CGN GRID1 ZMYND19 GOLGB1 FBXO42 RBM8A BTD OR10A4 CLEC3B CDC42 FCGBP OTUD3 KEAP1 SLC27A1 ZBTB1 GFER SIKE1 ZNF682 DCDC2B TTC22 ATP2B4 OR5L2 HVCN1 DDI1 FBXO47 CLN3 ADAMTS18 INSL4 TEX10 ORMDL3 KIF2B GPR174 DRD2 FOXL2 CEP128 FAAP24 IFT70A CDKN2A OBSCN WSCD2 BICD2 TAF12 ZNF205 LRIG2 ADAMTS10 IQCC COMP HPDL USF2 CD1E CADM2

Column: srep35270-s5.xls-ovary_0_2_hESC-Gene
Caption: Supplementary Table 1-4
Genes (1676): ARMH1 AP1M2 LIG4 KCNV2 PDZD2 NBPF14 PAX7 KBTBD12 MOV10 PKN2 ICMT TRAK1 CDKL5 ZNF738 COLQ NEO1 INAVA KALRN ANKRD34A RFXANK MYF6 SLAMF6 MYCBP2 AGBL2 GDPD3 EIF2B4 TMTC3 KCNC1 CHRNB2 B4GALT1 THAP2 C17orf75 TSTD2 COQ8A SMARCA4 ANAPC1 ZNF850 MID2 MPDZ CCL21 GLIPR1L2 CMPK1 FKBP15 PEX16 UBIAD1 IQCF1 USP6 TM9SF4 USP28 KDM1A MOV10L1 DIPK1A ZNF232 FANCE DNAJC25 DENND4C ZNF100 SCNN1D EOMES TGFBRAP1 TUT7 OR5B2 ESRRG LRTOMT POLR3F BAG6 UGT2B17 MAD2L2 PTPRQ TENT5B ARHGEF16 OR10AG1 IVNS1ABP UBA52 ANO2 TRRAP UHRF1 SF3B2 YARS1 PSMB4 LRRC52 COPE HEATR1 NFIL3 ULK2 WBP2NL CHRM3 NFIC C1orf216 ARL6IP6 H2BC26 SFT2D2 S100A10 POLR1E JAML CELSR3 KHDC1 NCKIPSD L3MBTL2 ANKRD35 MAGI3 OR5M8 NFX1 ECE1 HIPK3 ASPM MYH2 TRAF6 RBM24 ANP32E OR2J2 MCF2L2 CDRT15L2 JAG1 EIF3K TMED5 SCN9A HLA-DPB1 TXNIP DDI2 BMP10 MYBBP1A CREB3 EVL ELAVL2 SLC1A2 CDCP1 SLC50A1 CACNA1E TMEM43 KRTAP5-6 CPS1 PRODH2 CLSTN2 SLC25A43 GSTM4 HAX1 MUC17 C19orf47 MACF1 FBXW9 WDTC1 NUDC KRT6C DIO3 SLC19A2 OR10R2 VAV1 DDX59 MAP3K15 PTPMT1 OR52E8 ATP2B1 MIIP RIMS2 DAP3 SRSF4 OR2K2 HLA-DOB SPATA20 PI4KB CSPG5 NLRP14 BAG1 DTX2 GPA33 PLIN3 ATXN7L2 GLMN DST CSF1 PKD1L1 TMEM63C UFC1 KCNAB2 OR9I1 PFKFB2 ZNF408 KLF16 DDOST TM2D1 TMEM182 CRLF1 RPS6 CDC25A DUOX1 KRT39 SCN2A PPP3CC TRIM14 BAIAP2L2 CSRNP2 PIP4K2B PPP1R14A KCTD20 MAP3K14 ZNF433 ZNF560 RSF1 RABEP2 WIPF2 CCNT1 FOXP3 NKAIN1 VANGL2 PRRT3 OR8J1 SCRN2 KIF18A SLC22A14 ETV4 SLC27A3 TESMIN FOXB2 FSHB FNDC5 PRICKLE4 ZEB1 NRAS ACBD4 ZNF25 NOX1 IPO9 WDR20 KLHDC7B PLEKHA6 CCDC88B OR5D14 PLPP6 ABCC10 CINP LCE2B NEIL1 MYL2 BACE1 MAMDC2 ABTB1 DCAF6 RPN1 SH2D5 IP6K2 RUNDC3A HROB GRAMD1C GHRL ZNF791 SYNE3 CD19 UROD IL37 ZNF618 NCAN SCN5A IL1RN TAF12 LEFTY2 NHLH1 PRC1 ATP2C1 HRNR CSMD2 CAP1 MFSD12 DNAH1 USP48 IDH2 ACER3 EIF3I ABCA4 OR5M9 ZFAND6 PIAS1 SPG7 SPRR4 TMEM132B ATAD3A CAMTA1 F8 ZNF257 H1-8 KRT72 TTN GDF1 ANKAR CPA2 KCNH3 PNPLA6 DCK FMO1 NRAP DUSP8 ZNF436 TFAP2B ACCSL TIGD1 CD5 OPTC IRF8 DHCR7 HCRTR1 DDAH1 DNAH9 UTP11 FOXD3 NFKBIB PIK3C2A PIP5K1C GSTM5 LGR6 BRCA1 GRIN3A MYBPHL MBD3L3 SLCO1B3 INO80B COG7 CGNL1 KIAA2013 BFAR PGAP3 PTPDC1 LLGL1 SFPQ SLFNL1 IL32 TENT5C UAP1L1 BNIP5 ITIH3 TNFAIP6 CCR5 SCP2 CNTN5 CACNB4 KDM4B WIF1 WT1 MYF5 SYPL2 ZNF510 GRHL3 AADACL4 NOD1 STAM2 SHISA4 ZNF493 INPP5B TAF6L ZBTB40 INSM1 ZBTB48 C16orf86 MUC16 TMC1 SPSB1 NUDT7 ATAD3C OR8U1 ZNF169 CENPF FHIP1B ABCA12 FCN3 PLEKHO2 LBP TMC7 RAD54L2 C11orf24 NPW SDHAF2 IL26 OR2AG1 FAM78B CACNA1S RPAP2 BMP3 NDUFV1 SYT8 SEC23B BIRC6 STK17B PLEKHG7 HMGCL CPT2 GZMA ABCG8 DMBX1 BRSK2 TAS2R7 FBXO27 WDR5B OR10K2 CSF3 TSPAN19 GJB5 ARL5B GADL1 TNFRSF18 TRMT2B DENND2C CACNB1 RS1 PIWIL4 GSK3B ZMYND12 KDM5C SPO11 RCAN3 SPNS1 IL21R ALDH1A1 ANKRD11 GIT1 CTNNB1 GGA2 HNRNPR USP46 THNSL2 HCAR3 HSP90B1 ITGAE CRCT1 THAP12 LRRC42 HCN3 CD163 STX16 MEIOC GPATCH3 SMC5 GLS2 APOB SLC25A23 PLA2G2C RFX7 DPYS SHE SEMA3F ACTL8 DNAH14 CD101 CACNA1H PRICKLE2 TMPRSS4 STXBP2 GPD1L SPTLC1 TPH2 C1QL1 SPTA1 SERTAD2 GNAI3 ZDHHC17 YIPF1 WFDC1 ARHGAP33 KLHL10 IFNA14 LEUTX RPRD2 SPATA17 DNAH8 FDPS SCYL2 SP100 ZNF184 KLHL25 IFT74 GJC2 IL6R CDK12 CNR1 PFAS MTOR TRIM45 DPPA2 NOL8 BSDC1 TJP2 RAP1GAP HSPG2 CSDE1 GRHL2 ENDOU SERTAD3 ECH1 IL36R SLFN12L CELA3B ACSBG1 RAB3B PLPPR2 AHDC1 CYP4A11 ANTXR1 PARP15 RASGRP4 ACSM2A ZKSCAN2 RNF112 PHGDH FGF6 APC MAPK3 ENPP5 LCE1A MMD EDC3 TBX6 LSAMP OR51I2 PARP8 RAF1 C1orf174 UBC KIRREL2 ZNF598 ADAM15 UNC13C MAP7D1 DAXX STAB2 ABCA3 ZNF33A MYOG GLUD2 GOLPH3L OR10T2 ZFYVE26 EED LRRIQ1 KIF9 CDKN1C SYNC ARFGAP2 EPS15 OR52E2 ZNF177 GLCE CADM3 KRT36 ANXA11 PSMD8 TXNDC12 CEP85 OR10Z1 MFSD6 PLIN2 TICAM1 BLCAP OBSCN CLIC4 TCEA3 SLC44A1 CAPZB BDNF TPH1 WDR13 ACP2 SYTL4 ARL4D FOXL2 SCN11A OGFR MST1R ROGDI CEP78 ZNF688 MAS1L CHORDC1 RYR1 SCYL3 KCNA2 CTSE CCIN TJAP1 PRDM2 INTS7 SLCO1C1 ZNF461 CXCR6 MEST OR51Q1 FANCG SMAP2 CEP57 RDH8 SPAG5 DCST2 ELOA WARS1 YBX1 TMEM135 NAF1 GLCCI1 IKZF3 CACNA1I NDUFA7 BRAF AKIRIN1 IQCC DIP2A PLEKHG2 SNIP1 MUC2 LTBP4 TAOK1 EXTL1 LPA LPAR1 RAB13 FAM151A POU2AF1 MTMR11 S100A11 AHNAK GNAI2 MYOM2 CLCNKB SLC41A3 CST5 PRPF38B MRPL23 ZFP30 CD58 ADM MLLT1 GALNT12 THOC2 CLN3 MYO1A ARHGAP8 USP31 BTBD8 TRIM67 SWT1 TNFSF9 FAM47A CIDEC ZCCHC7 OAZ3 BAAT CTR9 MAN1C1 ZFAND3 MYH8 KCNN3 SCN1A OR1F1 OXSR1 DMXL2 ZMYM6 ERI2 LRG1 DPH2 HRH1 HEXIM2 MORN1 PHRF1 TMEM138 HCLS1 POLG KLRG1 OR13D1 SMG7 SMPD1 THRAP3 JUP ATF7 QTRT1 PACS2 RGL3 SPTY2D1 IL2RB TTC9C MAP3K6 EEF1G B3GALT2 OS9 OR10A5 RGP1 ELAVL3 ARHGAP29 SLC3A2 MMEL1 GLT8D1 CST9L NEUROD1 KDM2B CEP350 NRXN3 RIOK1 PODN ERN2 FGF3 DPM3 SLC27A1 AACS DUSP6 SNRNP27 OR5AR1 OPRD1 DPM1 ILDR2 MSANTD3 CD209 LCE2A DLG2 PPIAL4G GPR45 GRM2 ETNK2 CD22 EXO1 PLAAT4 ZNF714 SNAPC2 LGALS9B PGK2 CTF1 S100A2 CCDC154 RMI2 CERK EIF2B3 TSBP1 BTBD19 TAOK2 MEX3D ZC3H6 ICAM5 FOLR2 SLC16A7 GLDC MYH4 DNAJC6 DEPTOR B3GAT2 KAZN SKIC8 TNNC1 IPO7 ABI3BP FAM221B SLC38A3 CYP1A2 ZFYVE21 PAQR8 SLC2A5 JAK3 ITGA7 AKR1A1 HDAC1 WNK2 ATP6V0A2 DARS2 IGHMBP2 SF3A3 LRRIQ3 MTF1 C1orf198 CLEC4F MRPL54 KLHL18 PGBD1 ZNF41 STMN3 LPAR2 STYK1 HLA-DQB2 GBA1 AKNAD1 RAB11B ZNF764 CACNA1D GPR153 MSLN PKP3 SHF DRD4 MUC5AC FLG PKHD1 QTRT2 BRICD5 SFI1 RNF168 ADCY2 HLA-DRA MAST2 ZNF440 PISD KNTC1 NEDD4 RNF39 DNAJA3 CLEC3A NEK7 VIPR1 ICAM4 FRMPD3 NAA40 LCT FNBP4 ZNF263 IFFO2 PKD1L2 GAB2 ARL8A SH2B1 KRTAP9-8 TAFA3 GLIS3 SLC4A7 VCAN ARMC6 ENAH HDDC3 DIRAS2 NXPE1 FADS2 BARHL2 MLLT3 CBLB GALNT2 RHOC CCAR1 HES2 C1orf146 RRAGA MYO16 ZNF287 CAPN12 PTGDS DNAH3 FRMD3 IFT38 TMED6 REDIC1 DDX19A SLC16A1 HEYL CCNF ZNF236 DMD C2orf78 ANKS6 ZRANB3 SLC6A14 CYLC1 NOTCH4 HECTD3 ALX1 TMEM8B PABPC1L MEGF6 SKOR1 ADAMTS7 SPRR2E ADAMTSL3 MFN1 MON1B DRD2 RPTN TET1 LGALS13 BIRC2 SCN2B LCE4A TTC12 KPRP PTPN3 SLC6A9 NEK9 SPATS1 DCUN1D3 EVI5 FAM174C AGBL4 AHNAK2 GFAP CD1B FBLN1 ECHDC2 AK2 FBXO28 CHIA DNAJA1 SECISBP2 ACAA1 KIT ARR3 MPP2 NPHS1 APOBEC4 ENTHD1 CDA CCDC87 NXF1 KIAA0319L ADGRB3 MGAM ARL6IP1 HRAS RFFL AVPR1B CCN1 CDC20 MLIP SPEN ORC1 ANO1 SULT1C3 CCR8 CSNK1G1 STRA6 CSRP1 PRR14L VTN ZNF490 SSU72 RBM34 ELL3 H2BC18 MED1 EEF2K RPL18A PRR5-ARHGAP8 RNF115 COQ5 SBSN PAFAH2 TSPAN11 GABRA1 FSD1 ZFP82 MRGPRX2 ADAR SLC44A5 PRXL2B EYA3 DAGLA MAPRE2 PHKG2 ELP1 PITPNM1 TYRP1 MAP4K4 FOXJ3 ADD2 ATP2B2 ZNF567 RILP KRT13 PADI1 SAGE1 THSD4 PDHX MUC1 PEAK3 CD1E ST3GAL3 LRP1 CREBBP TESK2 EXOC5 KATNIP OR5L2 CAMK1 FUT7 ABRA ATXN7 TRAIP ATAD3B NGLY1 PLEKHO1 AQP3 TRIM6 TNFRSF25 GALNT6 NBPF15 PRPH2 MAP2K1 HFM1 CLSPN SDHAF1 LRP8 CA12 CBFA2T3 ZYG11A KLHL5 ILK C10orf71 SUGP2 NBPF3 ATG3 ALDH4A1 SSH2 SLC25A42 MACO1 OIT3 ZHX3 NUP210 MYO1D MARCHF2 AJAP1 FLRT2 SNX30 PBX4 TRIP4 SYT17 UBFD1 IFNA13 DENND5A CROCC UCP3 FBXO2 STX6 OR6K3 DYNC1H1 KPNA6 SCN8A LRP12 ZNF557 USH2A COL7A1 ARID4B ZNF683 PTPRZ1 A2ML1 ISCU ALX3 PTPRD E2F7 RETREG1 CLIP3 DLK2 RRAGC SPAG8 TTLL12 CMC1 PPT1 AKR7A2 SNAP47 KRT9 GDAP2 LGALS4 USP7 PCSK7 ARNT2 LRP4 ITPR3 KDELR3 TUB SPOP CRBN UBE3B MANEAL CDC42BPB EGLN1 BTG2 ZBTB32 C1orf162 RUNX3 ZNF84 B3GNT6 PCDH20 INTS5 ZNF195 NCOR1 ZAN CD200 DGLUCY UTS2 HLA-A SPTB PCP2 SLC6A3 MYBPC3 FLG2 ZNF823 SGSM3 GNB1 KCNJ4 GATAD1 ADGRV1 H2BC17 TRIM71 FOXO6 NXPH2 SRL CASP9 ZNF691 MAN1B1 FBXO6 COL5A3 PRSS37 SYF2 RBM25 SPRR2A TTC22 TUSC3 ACSM2B KHDC1L VWA5B1 ACACB PGAP2 CAVIN1 ERMAP EPHA3 HEXIM1 PDPN RGS13 WASF2 COL4A4 WDR49 CLCC1 NOXA1 RYR2 RERE CHST10 PCSK5 PARP9 SLC22A15 KRT16 ACTA1 GALNT3 LCE5A TSNAXIP1 PIGO ZNF763 CHP2 TMEM63A CEP152 SYNRG TTLL6 IFNA6 OR52H1 PSENEN TPO ADCK1 MPPED1 CYP2D6 RNF38 PHIP DDX17 ZNF536 NCF4 RPN2 PCYOX1 MIER1 PIK3C2B ADSS2 PIAS3 NPTXR ALPK3 DNAJC5G OR13J1 TGFA FAM111A DCT L1CAM NUP50 TRIP11 CELA2A RAB26 ZYG11B LRRK2 CCL11 ZCCHC17 DENND4B GEMIN4 OR8U3 KLHL9 JAK2 MUC6 PSEN2 KCNH5 EBI3 ARID3B CARD19 SCAPER KRT24 INF2 ACOT11 MRM1 TMC3 PIGM ZNF724 MMP1 MUTYH TOE1 PRKCH PABPC4 XAB2 ATP1A1 OR6N1 SLAMF8 B3GNT5 SNX4 APOL1 CDH6 KIF12 TRIOBP PTGFRN SYNE2 OR6K6 FOXD4L3 HP1BP3 POLDIP3 KPLCE FTCD PTH HPDL H2AC25 FSD2 OR13C5 KCNH1 ATAD5 SLC24A3 TNPO2 XKR9 SULT1A2 TAF5L ZNF565 LAD1 POU6F1 GGN ZNF30 OMG WNT4 WDR26 WASHC3 DYRK1B UBXN1 MYEOV SLC6A20 TACR3 ITGA10 ALG6 SCAP CD163L1 ANKRD13C MAPKAPK2 ZNG1F CD160 COMP IFI16 YRDC SMPD4 CHML ADGRF1 LSM14A FZD4 TMEM59 IFI6 MYLK2 ALPL MARK2 EXOSC10 SYT1 PIGS BCAR1 ZNF627 TSEN15 ZNF558 USF3 ERMP1 PAK1 CYP4A22 PRKCSH TIE1 MKNK1 OR5H15 PRPS1 COL16A1 GSX2 PALM2AKAP2 INCENP ACO1 YY1AP1 SRF CEP89 ZNF429 TCHH SLC2A7 NEB PPP4R3B MUC5B ATG7 STK33 OXNAD1 RPS6KL1 SNRPB TBC1D22A KRTAP5-1 PLCH2 KLC2 GHDC UCK2 GGNBP2 RTN1 AKR7A3 FLYWCH2 EFCAB7 TRIM34 SCAF11 PTPN11 PLAA CLK2 PRMT2 COPS3 TSHB SCN3A SYNE1 CTNNAL1 STX5 KIF7 PIRT ZBED6 CCDC17 CHD5 IVL SSBP4 IGSF10 CELSR2 ZNF609 SLC25A41 PARP1 VPS50 SCO1 MARCKSL1 MERTK HAUS6 STOML2 PACSIN1 ZBTB17 PLCXD2 RIN3 FARSB PMM2 LGALS8 HHLA2 CIMIP2A PAK4 LMF2 OR51A7 HSD3B2 CNR2 SLC66A1 AMIGO2 PCK1 SCN10A FCGR2A PDHB CCDC138 H2BC21 RTEL1 GRAMD1A NEK11 WNT7B RIMKLA SLC6A6 GDA RABIF CRB1 IER5 GAS2 MANBAL DCLRE1C YIF1B EPB41L4B WDR3 NCAPH NT5C1A ZNF462 SMTNL1 AKR7L OGN LTBP2 AMOT TBX3 ADGRB2 CEMIP2 NRXN2 ZNF205 POLR2I EZH1 RAB1B DES CARS1 ARPP21 CCDC141 TPRKB ACTR2 IRF7 CDCP2 LIAT1 LELP1 ATP13A2 SH3GLB1 RELN CDH22 SF1 ABHD10 S100A9 ILRUN TRPM8 VWF C1orf159 UTRN KCNG1 TOB2 ADORA1 SERPINA4 ADAM29 SCN4B TLCD3B DOCK7 THUMPD3 TRIM56 FILIP1L KARS1 CAPS NRBP1 UBAP2 NUDT16 TLE1 ACTN4 SLC9A1 AADACL3 PRDM16 CEP72 CTNNBIP1 SEZ6L2 STXBP5L STAT5B ELF3 THAP8 TMEM9 H4C12 PRRG3 SYNCRIP ANKFY1 WRAP73 MFAP2 LCE3A DDX54 ZNF483 RTL6 MRPS15 FABP3 BLTP1 ARHGAP17 MYCBPAP PHF20 KNCN ARRDC1 FCGBP GLO1 DENND2D PADI4 SNAPIN GRIK3 LAPTM5 KMT5B DHDDS DDB2 AQP10 HMCN1 LCE1C PTPRU GLB1 CYP4B1 SMAD4 MAB21L3 DZANK1 FBXO42 ACAD11 GNAQ CCDC73 COL6A6 PITHD1 FFAR3 RCOR2 OR13C8 TBC1D2 PRPF38A TOP2A DMRTB1 ENPP4 ATP11C TBCE NOP2 LCE1D PRKACG TCN1 YTHDF2 PSMA4 INPP4A MAP3K4 SHKBP1 COL11A1 ESF1 CALCOCO2 GALE DHTKD1 OR5T2 NASP CD84 KCNK2 TBC1D24 S100A6 TAL2 TSHZ3 NEBL SLC7A9 FBXL19 NGFR ELF5 OR9Q1 RGS9BP PIK3R4 PBXIP1 FOXN4 DCLK3 NGF ZNF85 ZDHHC13 KIFC1 TMEM18 HINT2 ABCA13 ART1 CWC22 POLK CRISPLD1 CST1 ALDH1L1 FMNL1 STOML1 CHD4 TMEM108 RFPL2 DRAM2 BOLA1 NAV1 MYORG BECN1 WNT9A RAB5C MCAT FLOT2 SLC7A6 NR3C1 TBX10 GIPC2 LAMC1 MEI1 ZNF486 RPL22 FAF1 OTOP1 SLC22A8 PHF21B CSF2RB HMOX2 VPS13D CELA3A ZNF599 COASY KRI1 AGBL1 LCE3D ANKRD28 CCRL2 C9orf72 CATSPERT HERC1 FAT3 ST7L AMIGO1 LRRC41 CNOT10 PUM3 SCNM1 ATP2A1 OR2W1 DACT1 ACTL7B NOL9 TLL1 KDM5B GOLGB1 BTBD3 PLEKHH1 EEIG2 GATAD2A TMPRSS11F ANKRD27 FXYD5 COX6B1 WNK1 NIPBL SYK MED24 KRTAP5-7 CLPP ALG10B TAF15 TCF20 ARL13A TMEM39B NDUFA13 TNNI3K TMPPE SESN2 CASP4 GPR37L1 DMKN ANGPTL5 SART3 TMCO2 OR10A2 IL22RA1 RAB3IL1 CSF3R PRKCZ RHOU CCNL2 PTPN22 FGD4 ZNF101 PGD MIOX ACP1 CFAP161 CNTNAP3B RBBP5 SOX6 LHX8 BSCL2 ADAMTS4 WTIP TATDN3 SORT1 GPATCH1 DSC2 MRGPRX1 IL17A HES5 PTPN23 RFX5 PGM1 BATF3 ELAPOR1 NF1 KRTAP9-7 C16orf96 IL12RB2 SLC35D1 GSTA5 SSBP3 OSBPL9 APOBEC3D PLEKHA3 CNTNAP3 CCL4 XIRP2 SNX1 CDKN2D LRTM2 WSCD2 ZNF625 TRIP10 PEX5
